Paper: PMC9563138
Source: Rummagene, which extracts columns of genes from supplementary tables. Genes are given as human symbols even where the study used another organism, and not in the table's order.

Column: cells-11-02973.nxml--Target_Enzyme
Caption: to a near-normal setting. It means that ncRNAs can rewire BC cell metabolism networks. **Table 1**  The interplay between ncRNAs and key enzymes of aerobic glycolysis in breast cancerPFKFB3PFKM2HK2LDHA, LDHBLDHAPKM2PDK1
Genes (5): HK2, LDHA, PDK1, PFKFB3, PKM
